Paper: PMC4042849
Source: Rummagene, which extracts columns of genes from supplementary tables. Genes are given as human symbols even where the study used another organism, and not in the table's order.

Column: rsob140029supp4.xls-S10-Name
Caption: Supplementary tables S1 to S10
Genes (135): GAB2, CNNM4, ANK1, GEM, MITF, MCF2L, TRIO, EHD2, DBNL, DCLK1, DOK3, WDR62, KLC2, DCP1A, RGS12, SLC1A4, ATAD2, RASAL2, HDAC7, GIT1, PACS2, NMT1, CBL, SOS1, FOXF1, ADCY8, FOXK1, KLC1, SH2B3, DOCK9, WWTR1, ABCD2, TFEB, CDK18, RIN1, MYOF, NDE1, FHL2, TSC2, PPP1R12A, HOOK3, CASS4, GIT2, MYO5C, CLIP4, RMDN3, ABI2, RGS3, PAK4, P4HA1, ITPKB, ABI1, FOXK2, TTC7B, MAST4, DHCR7, RCN1, TIAM1, KIAA1217, HECW2, RND3, PLIN3, TAOK1, RGL2, DMWD, DOCK5, RPTOR, TESK2, RAF1, WWC3, PRKAG2, CRTC1, ANXA1, ARAF, RASGRP3, KLC3, SSH1, MTCL2, L1CAM, RAI14, SIPA1, RIMS1, KLC4, LRRC4, LAMB1, IRS2, LZTS1, PARD3, DDX53, AJUBA, ZNRF2, SASH1, ALX1, MFF, STX7, EDC3, BECN1, FMNL3, KIF1C, AGAP3, BCAR3, PPP1R13B, FRMD6, EPN2, SSH2, IGF1R, IRS1, RAC2, REEP3, ADGRL2, PSD3, LSR, BCR, RTKN, SYNJ2, WEE2, STK10, SIK3, CIC, BAD, APC, WASF1, MED13, PI4KB, GRIP1, PYGL, HDAC4, BRD4, TP53BP2, EEA1, MYO5B, RAB6A, LAMP2, YAP1, AMPD2

Column: rsob-4-140029.pdf-4-P53
Genes (18): ELMO1, SYNPR, DLG2, ERBB4, CLSTN2, LRRC7, AUTS2, LRP1B, PTPRD, PAK5, DKK2, PSD3, SLC44A5, KCND2, HCN1, RALYL, ADGRB3, NPAS3

Column: rsob-4-140029.pdf-4-P63
Genes (14): CLSTN1, PTPRS, DOC2A, KCND3, ELMO2, SLC44A2, HCN4, EGFR, ADGRB1, RALY, PSD2, SIM1, LRP2, DLG1

Column: rsob-4-140029.pdf-6-RFOX1
Genes (14): AKT3, RAB3C, ZMAT4, RUNX1, EGLN3, PCBP3, LIN7A, RBMS3, DGKB, LTBP1, CELF4, SMYD3, SYT1, HDAC9

Column: rsob-4-140029.pdf-6-RFOX3
Genes (16): PIK3R2, LTBP2, RUNX2, AKT2, SLC30A4, RBMS1, LIN7C, SYT2, PCBP2, EGLN1, CELF5, SMYD1, DGKG, RAB3B, HDAC4, ZMAT1

Column: rsob-4-140029.pdf-9-Unnamed_1
Genes (20): PIM2, MAPK10, PIM1, MET, MUSK, MAPK8, MST1R, PIM3, PAK5, SRPK2, PAK4, SRPK1, NTRK2, NTRK3, PAK6, LIMK1, LIMK2, SRPK3, MAPK9, NTRK1
